Paper: PMC2886966
Source: Rummagene, which extracts columns of genes from supplementary tables. Genes are given as human symbols even where the study used another organism, and not in the table's order.

Column: v1.xml-Table_1-At_timepoint
Genes (27): CNKSR3 IGFBP3 CXCL2 NDRG1 ATF3 STC1 SELE EGR3 RCAN1 F3 BHLHE40 PTGS2 MYCN KLF4 MEF2C FOS EGR1 KCNJ2 THBD CREM NEDD9 DNAJB9 VCAM1 PER1 CXCL8 NFKBIZ ITGAV
